Paper: PMC9405604
Source: Rummagene, which extracts columns of genes from supplementary tables. Genes are given as human symbols even where the study used another organism, and not in the table's order.

Column: biomedicines-10-02021.nxml--Symbol
Caption: ten proteins consisting of the greatest magnitude change in KO over WT MDA-MB-231 cells (**Table 1**)  Top 10 most differentially expressed proteins in mdig KO vs. WT MDA-MB-231 cells (p < 0.005), as determined by the proteomics dataset obtained through mass spectrometryCTSDMAGED2FLNAABHD16ASTMN1NPC2RACK1HIST1H2BAIQGAP1HUWE1Mdig (RIOX2)KRI1CCDC51PLAURHYOU1SOD2RIN1NOP58NAMPTMCCC2
Genes (19): CCDC51, MAGED2, IQGAP1, RACK1, HYOU1, FLNA, PLAUR, KRI1, CTSD, RIN1, STMN1, NAMPT, SOD2, ABHD16A, NPC2, HUWE1, H2BC1, MCCC2, NOP58
